Paper: PMC10952451
Source: Rummagene, which extracts columns of genes from supplementary tables. Genes are given as human symbols even where the study used another organism, and not in the table's order.

Column: ACR-75-885-s001.docx-0-gene_exposure
Genes (105): ADAMTS9, ADCY3, ADCY9, AFG2A, AGBL2, AGBL4, ANKRD55, ATP2A1, BCDIN3D, BDNF, BMP2, CADM1, CADM2, CALCRL, CCDC92, CLIP1, COBLL1, CPEB4, DCST2, DMXL2, DNM3, EHBP1, ELAVL4, EPB41L4B, ERBB4, ETV5, EYA2, FAM13A, FANCL, FGFR4, FHIT, FOXO3, FTO, FUBP1, GBE1, GNAT2, GNPDA2, GP2, GPR139, GPRC5B, GRID1, GRP, HHIP, HIF1AN, HNF4G, HSD17B12, ILRUN, ITPR2, KCNJ12, KCNK3, KCTD15, LAT, LIN7C, LINGO2, LRFN2, LRP1B, MACROD1, MAP2K5, MC4R, MTIF3, NAV1, NEGR1, NLRC3, NPC1, NRXN3, NT5C2, OLFM4, PBRM1, PGPEP1, PMAIP1, POC5, PRKD1, PRKN, PSIP1, PTBP2, QPCTL, RABEP1, RAI1, RALYL, RARB, RASA2, RPGRIP1L, RPTOR, RREB1, SBK1, SEC16B, SLC30A10, SLC39A8, SSPN, STXBP6, TCF7L2, TEX9, TFAP2B, TLR4, TMBIM6, TMEM18, TNNI3K, TRIM66, UBE2E3, VEGFA, WARS2, ZBTB43, ZC3H4, ZFP64, ZNF664
